Source: Rummagene, which extracts columns of genes from supplementary tables. Genes are given as human symbols even where the study used another organism, and not in the table's order.

Genes (10): TLR3, TLR10, TLR7, TLR2, TLR8, TLR1, TLR4, TLR5, TLR9, TLR6
Column: IJD-66-223c.nxml--TLR
Caption: staining of skin sections demonstrated the presence of TLR2 and TLR4 throughout the epidermis [**Table 1**]  Characteristics of toll-like receptorsTLR1TLR2TLR3TLR4TLR5TLR6TLR7TLR8TLR9TLR10

Paper: PMC8208254
